Gene lists read by software from the paper's tables and supplementary files (Rummagene). Names were converted to human gene symbols, whatever the organism studied; row order is not kept.

Genes (29): LIF EGF CCL5 IFNL2 IL6 CCL7 FGF2 IL7 IL10 CXCL5 IL17A IL4 CCL13 IL3 TSLP CCL8 CXCL10 IL2 VEGFA TPO IL9 CCL2 IL13 KITLG IL5 CCL17 IL15 CCL1 TNFSF10
Column: Table_1.docx-0-Cytokine_plate_LLOQ; Table_1.docx-1-Cytokine_plate_ULOQ; Table_1.docx-2-Cytokine
Caption: Manager 6.0 Software (Bio-Rad, Cressier, Switzerland) to perform profiling of 56 different cytokines ( **Supplementary Tables S1–S3**)  Click here for additional data file

Paper: PMC9702984
